Paper: PMC6375307 (part 1 of 5)
Gene lists read by software from the paper's tables and supplementary files (Rummagene). Names were converted to human gene symbols, whatever the organism studied; row order is not kept.

Column: NIHMS1512053-supplement-Sup_Table_7.xlsx-7b-Supplementary_Table_7b_Differential_RNA_editing_sites_identified_in_Fragile_X_samples_from_NIH_NeuroBioBank
Caption: enrichment in genes related to synaptic transmission, cellular junctions, and ionic transmission (Fig. 4a,b, **Supplementary Table 7**)
Genes (681): ABCA3, ABCA5, ABI2, ACAP2, ACOT7, ADAM19, ADAM23, ADGRB3, ADGRL3, AEBP2, AGFG1, AGO3, AKAP6, AKAP8L, AKT3, ALDH2, ALDOA, ALG13, AMD1, ANAPC5, ANK2, ANK3, ANKRD13C, ANKRD16, ANKRD17, ANKRD24, ANKRD36, ANKRD52, ANKS1B, ANXA9, AP1M1, AP3S2, AP4S1, APAF1, APOL1, APOOL, ARAP2, ARFGAP2, ARHGAP1, ARHGAP24, ARHGAP26, ARHGEF12, ARIH1, ARL14EP, ARL5A, ARL8A, ARMC2, ARPIN-AP3S2, ARRDC1, AS3MT, ASH2L, ATG10, ATG7, ATP1A2, ATP1A3, ATP1B2, ATP5MK, ATP8A1, ATRNL1, ATXN1, AUTS2, BASP1, BBS1, BCAS4, BICRAL, BLCAP, BORCS5, BRDT, C1orf159, C2orf68, C4orf36, CABP1, CACNA1B, CACNA1C, CACNA2D1, CACNA2D3, CACNB4, CACNG8, CADM2, CADPS, CALCOCO2, CALY, CAMK2A, CAMK2G, CAMKK1, CAPZB, CC2D1B, CCDC66, CD46, CDC25B, CDC42BPA, CDH20, CDK18, CDK8, CDK9, CDR2, CEBPZOS, CELF1, CENATAC, CERCAM, CERS4, CES4A, CFAP36, CHKA, CHN1, CIMIP5, CLASP2, CLASRP, CLCC1, CLPB, CLPX, CLSTN1, CLSTN3, CNNM3, CNR1, CNTNAP2, COLQ, COQ4, COQ7, COX18, CPE, CPEB4, CPT1A, CRLF3, CRTC1, CSMD1, CTNNA1, CTNNA2, CTNND2, CTSB, CYCS, CYP20A1, DAPK3, DCAF16, DCTN6, DDX19A, DEAF1, DESI1, DFFA, DGKI, DGKZ, DHFR, DLG2, DLGAP1, DNAJB4, DNAJC24, DNAJC3, DNM1, DOCK3, DOCK4, DPP10, DPYSL2, DRC2, DST, DTNA, DYNC1I1, DYNC2LI1, DYNLL1, DZIP3, EEF2K, EHD3, EIF2AK2, EIF3K, EIF3M, EIF4E, EIF4G3, ELAPOR1, ELAVL3, ELP2, EMC4, EML2, ENAH, ENOSF1, ENSA, ERBB4, ERCC3, EXOSC3, EXOSC6, EZH1, F11R, FADS2, FAM120AOS, FAM153A, FAM171A1, FAM20B, FASTK, FBXL2, FBXO11, FBXO7, FBXW8, FDPS, FGF12, FGF14, FKBP3, FKBP5, FLRT3, FMN2, FMNL2, FNBP1, FNIP2, FNTA, FOCAD, FRMD4A, FRMD5, FRRS1L, FUT2, GABRB3, GARNL3, GATD1, GCDH, GCFC2, GDF1, GGA2, GIPC1, GLIPR1, GLMN, GLUL, GM2A, GNAQ, GNB4, GNL3L, GNPTG, GOLGA3, GOLGA8B, GOLM2, GPATCH8, GPC5, GPHN, GPLD1, GPM6A, GPM6B, GPN2, GPRC5B, GRIA1, GRIA2, GRIK2, GRIN2A, GRIP1, GRK3, GRM7, GRSF1, GTPBP10, GTPBP6, GUCA1B, GUSB, H2AZ2, H6PD, HACL1, HAPSTR1, HAVCR2, HDIP1, HECTD4, HECW1, HELZ, HERC1, HIF3A, HIGD1A, HMGB1, HOMER2, HOOK3, HP1BP3, HPCAL4, HRH2, HS6ST3, HSD11B1L, HSPA4L, ICA1L, IDUA, IFNAR1, IFNAR2, IKBKB, IL17D, IL1RAPL1, IL3RA, INPP5B, JAKMIP2, JMJD1C, KALRN, KANSL1, KAT8, KATNBL1, KCNC3, KCND3, KCNH3, KCNH7, KCNIP4, KCNQ5, KIAA1586, KIF1B, KIF1C, KIF5A, KIF5C, KLHL11, KLHL24, KLHL27, KMT2E, L2HGDH, LARP1B, LARS1, LDB2, LGI1, LIMK1, LIPA, LONP2, LRIG2, LRP1B, LRRC4C, LRRFIP1, LRRTM4, LSAMP, LSM11, LTBP3, LUC7L, LY6G5B, LYRM7, LZIC, LZTS3, MACF1, MAGI2, MAGT1, MAP1B, MAP2K5, MAP4K3, MAP4K4, MAPK10, MAPKAPK5, MAPKBP1, MAPT, MARK3, MASP2, MATR3, MAVS, MBOAT7, MCCC1, MCUR1, MDM2, MDM4, MED28, METTL21A, METTL2A, MFSD11, MICAL3, MINDY1, MKNK1, MLXIPL, MMP17, MPV17L, MROH7, MROH8, MRTFB, MRTO4, MTCL2, MTURN, MXD1, N4BP2L2, NAAA, NALCN, NALF1, NAPEPLD, NARF, NCAM1, NCAM2, NCOA1, NDRG2, NDRG4, NDUFB1, NDUFV3, NEFH, NEGR1, NELL2, NEO1, NFATC2, NFATC2IP, NIN, NISCH, NKAIN2, NLGN1, NPIPA8, NPIPB4, NPIPB5, NPLOC4, NPM2, NRF1, NRG3, NRXN1, NRXN3, NTRK2, NUP43, NUTM2D, OGA, ORC2, PAIP2B, PANK2, PARVB, PCDH7, PCDH9, PCID2, PCNX4, PDC, PDE4D, PDS5A, PDXDC1, PDXK, PDZD7, PEX1, PEX26, PFAS, PGPEP1, PHACTR1, PHAX, PHC3, PHF14, PHYHD1, PHYHIPL, PI4KA, PKP4, PLAAT2, PLAAT3, PLAC9, PLCB1, PLD3, PLEKHA2, PLEKHA5, PLEKHB2, PLEKHF1, PLEKHH1, POGZ, POLR2F, PPID, PPM1B, PPM1E, PPM1K, PPP1R12B, PPP2R2B, PPP3CA, PPP3CB, PPP3R1, PPP6R2, PPP6R3, PRKAR1B, PRKCA, PRMT2, PRPF3, PSMB2, PSMD12, PSMD4, PSPN, PTK2, PTPRK, PUM3, PURG, PVRIG, QTRT1, R3HDM1, RAB11FIP3, RAB11FIP4, RAB2B, RAB6A, RABGAP1L, RABGEF1, RADIL, RALYL, RAPGEF6, RASA1, RASA4B, RASGRF2, RBAK, RBFOX1, RBFOX2, RBM39, RBM4, RBM5, RBM6, RCCD1, RCOR3, REEP2, RFC2, RFFL, RGS7, RIF1, RIMS2, RITA1, RNASEH2C, RNF149, RNF24, RNH1, ROBO2, RORA, RPL14, RPL24, RPL37, RPL37A, RPL5, RPP14, RPP38, RRP36, RSBN1L, RTN3, RTN4, RUFY3, RXRA, RYR2, SAR1A, SCAI, SCAP, SDF4, SDHAF4, SEC14L5, SEMA4D, SEPTIN2, SEPTIN7, SERF1A, SESTD1, SFXN1, SGTB, SH2B1, SHISA9, SIK3, SIRPA, SIRT2, SLC12A9, SLC1A3, SLC20A2, SLC23A2, SLC25A29, SLC25A6, SLC30A9, SLC35E2B, SLC35E3, SLC35F3, SLC4A8, SLC60A2, SLC6A7, SLITRK5, SMIM7, SMPD4, SMU1, SMYD3, SNAP23, SNAPC3, SNRPD3, SNRPN, SNX1, SNX21, SOBP, SORBS1, SORT1, SPAG9, SPCS3, SPG7, SPTAN1, SPTBN4, SREBF2, SRFBP1, SRP9, SRRM4, STAG3, STARD7, STAU2, STEEP1, STRBP, STRIP2, STT3B, STXBP1, STXBP5L, SULT1A2, SUMF2, SUN1, SUZ12, SV2B, SYMPK, SYNGR1, SYP, SYT1, SYT2, TAF13, TAF1D, TAFA2, TARDBP, TCP11L1, TENT2, TERF2IP, TEX22, TFDP2, THRA, TIMM29, TIMM50, TIPE1, TMCC1, TMEM108, TMEM132B, TMEM132D, TMEM165, TMEM192, TMEM268, TMEM271, TMEM278, TMEM67, TMEM91, TNK2, TNRC6A, TOP3A, TPCN1, TPCN2, TPPP, TRAPPC5, TRIM9, TRMT10B, TRPM2, TRPS1, TRUB2, TSLIG1, TSLIG3C, TTC7B, TTLL7, TUBGCP2, TUT4, TWF1, TXNDC15, TYRO3, TYW1, UBAP1L, UBE2D3, UBE2E2, UBE2K, UBE4B, UBR2, UBXN10, UBXN7, UCHL1, UGGT1, USF3, USP32, USP33, USP34, USP48, VHL, VPS41, VSIG10, WAC, WASF1, WASHC1, WDR12, WDR33, WDR6, WIPF2, WSB2, XIAP, XPOT, XRN2, YIPF4, YPEL2, ZC3H14, ZC3H8, ZDHHC11, ZMYND8, ZNF146, ZNF148, ZNF154, ZNF160, ZNF207, ZNF234, ZNF264, ZNF398, ZNF461, ZNF483, ZNF517, ZNF581, ZNF586, ZNF587, ZNF638, ZNF706, ZNF71, ZNF737, ZNF793, ZNF808, ZNF814, ZNF841, ZNF875, ZNF91, ZNG1E

Column: NIHMS1512053-supplement-Sup_Table_7.xlsx-7b-Unnamed_8
Caption: enrichment in genes related to synaptic transmission, cellular junctions, and ionic transmission (Fig. 4a,b, **Supplementary Table 7**)
Genes (689): ABCA3, ABCA5, ABI2, ACAP2, ACOT7, ADAM19, ADAM23, ADGRB3, ADGRL3, AEBP2, AGFG1, AGO3, AKAP6, AKAP8L, AKT3, ALDH2, ALDOA, ALG13, AMD1, ANAPC5, ANK2, ANK3, ANKRD13C, ANKRD16, ANKRD17, ANKRD24, ANKRD36, ANKRD52, ANKS1B, ANXA9, AP1M1, AP3S2, AP4S1, APAF1, APOL1, APOOL, ARAP2, ARFGAP2, ARHGAP1, ARHGAP24, ARHGAP26, ARHGEF12, ARIH1, ARL14EP, ARL5A, ARL8A, ARMC2, ARPIN-AP3S2, ARRDC1, AS3MT, ASH2L, ATG10, ATG7, ATP1A2, ATP1A3, ATP1B2, ATP5MK, ATP8A1, ATRNL1, ATXN1, AUTS2, BASP1, BBS1, BCAS4, BICRAL, BLCAP, BORCS5, BRDT, C1orf159, C2orf15, C2orf68, C4orf36, CABP1, CACNA1B, CACNA1C, CACNA2D1, CACNA2D3, CACNB4, CACNG8, CADM2, CADPS, CALCOCO2, CALY, CAMK2A, CAMK2G, CAMKK1, CAPZB, CC2D1B, CCDC66, CD46, CDC25B, CDC42BPA, CDH20, CDK18, CDK8, CDK9, CDR2, CEBPZOS, CELF1, CENATAC, CERCAM, CERS4, CES4A, CFAP36, CHKA, CHN1, CIMIP5, CLASP2, CLASRP, CLCC1, CLPB, CLPX, CLSTN1, CLSTN3, CNNM3, CNR1, CNTNAP2, COLQ, COQ4, COQ7, COX18, CPE, CPEB4, CPT1A, CRLF3, CRTC1, CSMD1, CTNNA1, CTNNA2, CTNND2, CTSB, CYCS, CYP20A1, DAPK3, DCAF16, DCTN6, DDX19A, DEAF1, DESI1, DFFA, DGKI, DGKZ, DHFR, DLG2, DLGAP1, DNAJB4, DNAJC24, DNAJC3, DNM1, DOCK3, DOCK4, DPP10, DPYSL2, DRC2, DST, DTNA, DYNC1I1, DYNC2LI1, DYNLL1, DZIP3, EEF2K, EHD3, EIF2AK2, EIF3K, EIF3M, EIF4E, EIF4G3, ELAPOR1, ELAVL3, ELP2, EMC4, EML2, ENAH, ENOSF1, ENSA, ERBB4, ERCC3, EXOSC3, EXOSC6, EZH1, F11R, FADS2, FAM120AOS, FAM153A, FAM171A1, FAM20B, FASTK, FBXL2, FBXO11, FBXO7, FBXW8, FDPS, FGF12, FGF14, FKBP3, FKBP5, FLRT3, FMN2, FMNL2, FNBP1, FNIP2, FNTA, FOCAD, FRMD4A, FRMD5, FRRS1L, FUT2, GABRB3, GARNL3, GATD1, GCDH, GCFC2, GDF1, GGA2, GIPC1, GLIPR1, GLMN, GLUL, GM2A, GNAQ, GNB4, GNL3L, GNPTG, GOLGA3, GOLGA8B, GOLM2, GPATCH8, GPC5, GPHN, GPLD1, GPM6A, GPM6B, GPN2, GPR75-ASB3, GPRC5B, GRIA1, GRIA2, GRIK2, GRIN2A, GRIP1, GRK3, GRM7, GRSF1, GTPBP10, GTPBP6, GUCA1B, GUSB, H2AZ2, H6PD, HACL1, HAPSTR1, HAVCR2, HDIP1, HECTD4, HECW1, HELZ, HERC1, HIF3A, HIGD1A, HMGB1, HOMER2, HOOK3, HP1BP3, HPCAL4, HRH2, HS6ST3, HSD11B1L, HSPA4L, ICA1L, IDUA, IFNAR1, IFNAR2, IKBKB, IL17D, IL1RAPL1, IL3RA, INPP5B, JAKMIP2, JMJD1C, KALRN, KANSL1, KAT8, KATNBL1, KCNC3, KCND3, KCNH3, KCNH7, KCNIP4, KCNQ5, KIAA1586, KIF1B, KIF1C, KIF5A, KIF5C, KLHL11, KLHL24, KLHL27, KMT2E, L2HGDH, LARP1B, LARS1, LDB2, LGI1, LIMK1, LIPA, LONP2, LRIG2, LRP1B, LRRC4C, LRRFIP1, LRRTM4, LSAMP, LSM11, LTBP3, LUC7L, LYRM7, LZIC, LZTS3, MACF1, MAGI2, MAGT1, MAP1B, MAP2K5, MAP4K3, MAP4K4, MAPK10, MAPKAPK5, MAPKBP1, MAPT, MARK3, MASP2, MATR3, MAVS, MBOAT7, MCCC1, MCUR1, MDM2, MDM4, MED28, METTL21A, METTL2A, MFSD11, MICAL3, MINDY1, MKNK1, MLXIPL, MMP17, MPV17L, MROH7, MROH8, MRTFB, MRTO4, MTCL2, MTURN, MXD1, N4BP2L2, NAAA, NALCN, NALF1, NAPEPLD, NARF, NBPF10, NBPF14, NCAM1, NCAM2, NCOA1, NDRG2, NDRG4, NDUFB1, NDUFV3, NEFH, NEGR1, NELL2, NEO1, NFATC2, NFATC2IP, NIN, NISCH, NKAIN2, NLGN1, NPIPA8, NPIPB4, NPIPB5, NPLOC4, NPM2, NRF1, NRG3, NRXN1, NRXN3, NTRK2, NUDT18, NUP43, NUTM2D, OGA, ORC2, PAIP2B, PANK2, PARVB, PCDH7, PCDH9, PCID2, PCNX4, PDC, PDE4D, PDS5A, PDXDC1, PDXK, PDZD7, PEX1, PEX26, PFAS, PGPEP1, PHACTR1, PHAX, PHC3, PHF14, PHYHD1, PHYHIPL, PI4KA, PKP4, PLAAT2, PLAAT3, PLAC9, PLCB1, PLD3, PLEKHA2, PLEKHA5, PLEKHB2, PLEKHF1, PLEKHH1, PMS2, POGZ, POLR2F, POLR2J3, POM121C, PPID, PPM1B, PPM1E, PPM1K, PPP1R12B, PPP2R2B, PPP3CA, PPP3CB, PPP3R1, PPP6R2, PPP6R3, PRKAR1B, PRKCA, PRMT2, PRPF3, PSMB2, PSMD12, PSMD4, PSPN, PTK2, PTPRK, PUM3, PURG, PVRIG, QTRT1, R3HDM1, RAB11FIP3, RAB11FIP4, RAB2B, RAB6A, RABGAP1L, RABGEF1, RADIL, RALYL, RAPGEF6, RASA1, RASA4B, RASGRF2, RBAK, RBFOX1, RBFOX2, RBM39, RBM4, RBM5, RBM6, RCCD1, RCOR3, REEP2, RFC2, RFFL, RGS7, RIF1, RIMS2, RITA1, RNASEH2C, RNF149, RNF24, RNH1, ROBO2, RORA, RPL14, RPL24, RPL37, RPL37A, RPL5, RPP14, RPP38, RPSA2, RRP36, RSBN1L, RTN3, RTN4, RUFY3, RXRA, RYR2, SAR1A, SCAI, SCAP, SDF4, SDHAF4, SEC14L5, SEMA4D, SEPTIN7, SERF1A, SESTD1, SFXN1, SGTB, SH2B1, SHISA9, SIK3, SIRPA, SIRT2, SLC12A9, SLC1A3, SLC20A2, SLC23A2, SLC25A29, SLC25A53, SLC25A6, SLC30A9, SLC35E2B, SLC35E3, SLC35F3, SLC4A8, SLC60A2, SLC6A7, SLITRK5, SMIM7, SMPD4, SMU1, SMYD3, SNAP23, SNAPC3, SNRPD3, SNRPN, SNX1, SNX21, SOBP, SORBS1, SORT1, SPAG9, SPCS3, SPG7, SPTAN1, SPTBN4, SREBF2, SRFBP1, SRP9, SRRM4, STAG3, STARD7, STAU2, STEEP1, STRBP, STRIP2, STT3B, STXBP1, STXBP5L, SULT1A2, SUMF2, SUN1, SUZ12, SV2B, SYMPK, SYNGR1, SYP, SYT1, SYT2, TAF13, TAF1D, TAFA2, TARDBP, TBC1D3F, TCP11L1, TENT2, TERF2IP, TEX22, TFDP2, THRA, TIMM29, TIMM50, TIPE1, TMCC1, TMEM108, TMEM132B, TMEM132D, TMEM165, TMEM192, TMEM268, TMEM278, TMEM67, TMEM91, TNK2, TNRC6A, TOP3A, TPCN1, TPCN2, TPPP, TRAPPC5, TRIM9, TRMT10B, TRPM2, TRPS1, TRUB2, TSLIG1, TSLIG3C, TTC7B, TTLL7, TUBGCP2, TUT4, TWF1, TXNDC15, TYRO3, TYW1, UBAP1L, UBE2D3, UBE2E2, UBE2K, UBE4B, UBR2, UBXN10, UBXN7, UCHL1, UGGT1, USF3, USP32, USP33, USP34, USP48, VHL, VPS41, VSIG10, WAC, WASF1, WDR12, WDR33, WDR6, WIPF2, WSB2, XIAP, XPOT, XRN2, YIPF4, YPEL2, ZC3H14, ZC3H8, ZCCHC3, ZDHHC11, ZMYND8, ZNF146, ZNF148, ZNF154, ZNF160, ZNF207, ZNF234, ZNF264, ZNF398, ZNF461, ZNF483, ZNF517, ZNF581, ZNF586, ZNF587, ZNF638, ZNF706, ZNF71, ZNF737, ZNF793, ZNF808, ZNF814, ZNF841, ZNF875, ZNF91, ZNG1E

Column: NIHMS1512053-supplement-Sup_Table_7.xlsx-7c-Supplementary_Table_7c_Differential_RNA_editing_sites_identified_in_Fragile_X_samples_from_UC_Davis_FXTAS_brain_repository
Caption: enrichment in genes related to synaptic transmission, cellular junctions, and ionic transmission (Fig. 4a,b, **Supplementary Table 7**)
Genes (1408): ABAT, ABCB9, ABCC5, ABHD13, ABHD17A, ABHD18, ABI2, ABLIM2, ABTB1, ACAD8, ACAP3, ACOT2, ACOT9, ACOX1, ACTA2, ACTL6B, ACTN1, ACTN4, ACTR5, ACVR1B, ADAM19, ADAM22, ADAM23, ADAM33, ADAMTS10, ADCY2, ADGRA1, ADGRB1, ADGRB2, ADGRB3, AFMID, AGAP1, AGAP2, AGAP3, AGAP5, AGFG2, AHI1, AK4, AKAP5, AKAP8L, AKR7A3, AKT1S1, ALDH5A1, ALDOA, ALKBH4, AMD1, AMER2, AMFR, AMIGO1, AMOTL2, ANAPC16, ANAPC2, ANAPC5, ANGPTL2, ANKH, ANKRD11, ANKRD16, ANKRD24, ANKRD36, ANKRD52, ANKRD54, ANKS1B, ANXA7, ANXA9, AP1M1, AP3S2, AP4S1, AP5Z1, APAF1, APOLD1, APPL1, ARFGAP3, ARFIP1, ARHGAP26, ARHGAP44, ARHGEF1, ARHGEF10L, ARHGEF17, ARHGEF7, ARL1, ARL10, ARL5A, ARMC9, ARPC2, ARPIN, ARPP21, ARRB2, ARRDC1, ARSA, ASIC3, ASPA, ATF6B, ATG4B, ATM, ATP2B1, ATP2B2, ATP2B4, ATP2C1, ATP5MK, ATP6V0C, ATP8A1, ATP9A, ATP9B, ATRN, AVL9, AVPI1, AZIN1, B4GALT7, BABAM1, BAIAP2, BASP1, BCAS4, BCKDHB, BCL2L13, BCLAF1, BDH1, BEST1, BHLHE40, BIN1, BLTP3B, BMPER, BRD2, BRDT, BRPF3, BRSK2, BTBD2, BTBD7, BTBD9, BTN3A1, C11orf58, C15orf61, C1QL3, C1QTNF4, C1orf167, C2orf72, C3, C4B, C5orf22, C5orf24, C6orf62, CA4, CABLES2, CABP1, CACNA1B, CACNA1C, CACNA1H, CACNG8, CACTIN, CADM2, CADPS, CALCOCO2, CALN1, CAMK1D, CAMK2A, CAMK4, CAMKK1, CAMSAP1, CAND1, CAPN10, CAPN7, CAPS, CAPZA1, CAPZA2, CARD19, CATSPER2, CBFA2T2, CBFB, CBX5, CBX6, CCDC124, CCDC174, CCDC188, CCDC57, CCDC85A, CCNK, CCNL1, CCSAP, CCT8, CCZ1B, CD2BP2, CD46, CD47, CDC16, CDC42BPA, CDC42BPB, CDH22, CDK12, CDK9, CEBPZOS, CELF1, CELF5, CELSR2, CENATAC, CENPS, CENPVL1, CEP104, CEP78, CERK, CERS4, CES4A, CFAP36, CFLAR, CFP, CHDH, CHERP, CHKA, CHLSN, CHMP2A, CHN1, CHRM4, CHRNA7, CHST3, CHTOP, CIB1, CISD2, CKMT1B, CLASP2, CLASRP, CLBA1, CLDN15, CLIP2, CLPX, CLSTN1, CLSTN2, CLTB, CLUH, CMPK2, CNIH4, CNNM3, CNTN4, CNTNAP3B, COL6A1, COMMD10, COPS8, COQ4, COQ7, CORO7-PAM16, COX18, COX19, CPEB1, CPLANE2, CPT1A, CPT1C, CRELD1, CRH, CRK, CRLF3, CRTAP, CRTC1, CRTC3, CRYZL1, CSAD, CSMD1, CSNK1E, CSRP1, CTNNA2, CTSB, CUX2, CXCR5, CYB5R3, CYCS, CYP2U1, CYP4X1, DACT3, DAGLB, DAP3, DBNL, DCAF15, DCAF16, DCTN3, DCTN6, DDHD2, DDI2, DDR1, DDRGK1, DDX17, DDX24, DDX5, DDX6, DENND4B, DENND5A, DENND5B, DENND6A, DESI1, DFFA, DGAT2, DGCR8, DGKE, DGKI, DGKZ, DHCR7, DHFR, DHRS4L2, DHTKD1, DHX33, DIP2A, DIPK1B, DIPK2A, DIS3, DKK3, DLGAP2, DLST, DMAC2L, DNAJC18, DNAJC24, DNAL1, DNM1, DNM2, DOCK5, DPH1, DPH2, DPP10, DPP6, DPP8, DRC2, DSTN, DTNA, DUSP22, DVL1, DYNLL1, DYNLRB1, EBP, ECHDC2, EFHD1, EFNB2, EFR3A, EGR1, EHD4, EIF1, EIF2AK2, EIF2AK3, EIF2B5, EIF3F, EIF3K, EIF3M, EIF4A2, EIF4A3, EIF4E, EIF4H, EIF5, EIF6, ELAPOR1, ELAVL1, ELAVL3, ELOC, EMC4, EML1, ENOPH1, ENOSF1, ENSA, ENTPD2, ENTPD3, ENTPD4, ENTREP2, EPDR1, EPM2AIP1, EPS15L1, ERC2, ERCC1, ERICH3, ERLIN2, ETV5, EXOC3, EXOC7, EXOSC10, EXOSC2, EXOSC3, EXOSC6, EXTL3, F11R, FAABTP, FADS6, FAM120AOS, FAM131B, FAM131C, FAM149A, FAM153A, FAM177A1, FAM20B, FAM20C, FAM220A, FAM43A, FAM90A1, FASTK, FBLN7, FBRS, FBXL16, FBXL18, FBXO27, FBXO41, FBXO7, FBXW2, FBXW5, FCF1, FCSK, FDFT1, FDPS, FEM1B, FEZ1, FGD2, FHIP2B, FHOD3, FILIP1L, FIP1L1, FKBP3, FLCN, FLNA, FLNB, FMN2, FNDC3A, FOXRED2, FRMD4A, FRRS1L, FRYL, FSHR, FZD3, G6PC3, GAA, GABBR1, GABPB2, GABRB2, GAL3ST3, GALNT15, GALNT17, GAPVD1, GATD1, GBF1, GDF1, GET1, GET4, GFOD1, GFOD2, GGT5, GINM1, GIPC1, GJC1, GLB1L3, GLCCI1, GLS, GLS2, GLTPD2, GMEB2, GMPS, GNAL, GNAO1, GNAQ, GNB2, GNG7, GNL3L, GNPTG, GOLGA3, GOLGA7B, GOLGA8A, GOLGA8B, GON4L, GOSR1, GPATCH2L, GPATCH3, GPD1L, GPI, GPN2, GPR26, GPRC5B, GPT2, GRAMD1B, GRIA2, GRIA4, GRIK5, GRIN1, GRIN2A, GRSF1, GSE1, GSTCD, GTF2H3, GTF2H4, GTF2H5, GTF3C2, GTPBP6, GUK1, GUSB, GYG1, GYS1, H2AZ2, H3-3A, H3-3B, HACD2, HADHB, HAP1, HARS1, HCN2, HDAC10, HDAC5, HECTD4, HIF3A, HIP1R, HIPK2, HIPK3, HIVEP2, HLA-A, HLA-C, HLA-E, HMG20A, HNRNPA2B1, HNRNPA3, HNRNPAB, HNRNPLL, HNRNPUL1, HOMER2, HOOK3, HPCAL4, HR, HRH2, HS6ST3, HSD11B1L, HTRA1, ICA1L, ICMT, ICOSLG, ID3, IDH2, IDUA, IFNAR1, IFT140, IFT172, IFT22, IFT80, IGFBP7, IGIP, IGSF8, IL3RA, IL4R, ILRUN, INCA1, INCENP, ING5, INIP, INO80E, INPP1, INPP4A, INPP5B, INPP5D, INPP5E, INTS11, IPO11, IPO5, IPO7, IPO9, IQCC, IQSEC1, IRF2BP2, IRGQ, IRS2, ISCU, ISG20L2, ITIH5, IVD, JADE1, JADE2, JAKMIP3, JMJD1C, JUN, KANSL1, KANSL1L, KAT8, KATNAL1, KATNBL1, KCNA2, KCNC1, KCND3, KCNH3, KCNIP3, KCNIP4, KCNJ3, KCNK12, KCNK3, KCNMA1, KCNQ3, KCNT1, KCTD18, KDM3A, KHSRP, KIAA0930, KIAA1143, KIAA1614, KIF13B, KIF1C, KIF21B, KIF3A, KIF3B, KIF5A, KLC4, KLHL17, KLHL21, KLHL27, KMT2B, KMT5B, KPNA3, KRABD3, KRI1, KSR1, KYAT1, L2HGDH, L3MBTL1, LAMB2, LAMP1, LAMTOR4, LARP1B, LDLRAD4, LEUTX, LHFPL6, LHX2, LIMS2, LIN54, LIPA, LMF1, LMF2, LMNB2, LMO4, LMTK2, LMTK3, LNPK, LOC441239, LONP2, LONRF2, LOXHD1, LPCAT4, LRCH3, LRP1, LRP4, LRRC8C, LRRN2, LRRTM4, LRTM2, LSAMP, LSM3, LTBP3, LTO1, LUC7L, LUC7L2, LURAP1, LYRM7, LYSMD2, LZTFL1, LZTS3, MAFG, MAGI1, MAGI2, MAGI3, MALSU1, MAN1A1, MAN1C1, MAN2A2, MAP2K7, MAP3K9, MAP6, MAPK1, MAPK11, MAPK8IP1, MARCHF2, MARCHF7, MARK3, MAT2A, MAVS, MBNL2, MBOAT7, MCL1, MCM4, MCTS1, MDC1, MDM4, MED18, MED25, MED6, MEF2C, MEF2D, MEGF8, MEIS3, MESD, METTL16, METTL21A, METTL2A, METTL2B, METTL6, MFN1, MGAT4A, MGST3, MIA3, MICOS10, MICU1, MINDY3, MMP17, MMUT, MN1, MNMIP1, MORF4L1, MPDU1, MPRIP, MPV17L, MRAS, MROH1, MROH6, MRPL28, MRPL53, MRPS10, MRPS18C, MRPS25, MRPS5, MRTFB, MRTO4, MSI2, MST1, MT1A, MT3, MTCL2, MTCL3, MTDH, MTFMT, MTHFS, MTMR12, MTMR9, MUC4, MUC6, MVB12B, MVD, MXRA7, MYH10, MYO10, MYO18A, MYO1C, N4BP1, NAAA, NACC2, NADK, NADK2, NAGK, NALCN, NASP, NBPF1, NCAM2, NCK1, NCKIPSD, NDFIP1, NDOR1, NDRG3, NDRG4, NDST1, NDUFA12, NDUFA5, NDUFAF5, NDUFB1, NDUFB7, NDUFC1, NDUFC2, NDUFS1, NDUFV3, NECTIN1, NEFH, NEIL1, NF2, NFASC, NFIA, NFIX, NFRKB, NHERF2, NIPAL3, NKAIN2, NKIRAS1, NLGN2, NMD3, NMRAL1, NMRK1, NMT2, NOL6, NOL8, NOL9, NOP16, NOP53, NOS1, NOVA2, NPAS3, NPDC1, NPIPA1, NPIPA5, NPIPA9, NPIPB5, NPLOC4, NPM2, NPTN, NPTX1, NRG3, NRXN1, NRXN3, NSD2, NSD3, NSMCE2, NSMF, NSUN2, NSUN4, NT5DC3, NTRK2, NUAK1, NUCKS1, NUDC, NUDT3, NUDT4, NUP160, NUP88, OAZ1, OGA, OGFOD3, OPA1, OPA3, OPCML, ORAI2, OSGEP, OSGEPL1, OSTM1, PAAF1, PABPC3, PACSIN1, PAFAH1B2, PAICS, PAIP1, PAK2, PALM, PANK2, PANX1, PAPOLA, PAQR3, PARN, PARP8, PARVB, PATJ, PBX1, PCDH9, PCDHB4, PCLO, PCNX2, PDCD11, PDCD7, PDCL, PDE4DIP, PDF, PDGFB, PDK4, PDLIM1, PDPK1, PDZD2, PDZD7, PER1, PEX14, PEX26, PEX5L, PFKP, PFN2, PGBD5, PGPEP1, PGRMC2, PGS1, PHACTR4, PHAX, PHF10, PHF7, PI16, PI4KA, PIAS3, PIDD1, PIGG, PIGX, PIP5K1A, PISD, PITPNM2, PKD1, PKD2, PKN1, PKNOX1, PLAC9, PLAGL2, PLCB1, PLCXD1, PLD2, PLD3, PLEKHA2, PLEKHA6, PLEKHF1, PLEKHH1, PLIN2, PLPP3, PLTP, PLXNA1, PLXNA2, PLXNC1, PML, PNOC, PNPLA2, POFUT2, POGZ, POLD2, POLR1A, POLR1B, POLR1E, POLR2F, POLR2J, POLR2J2, POMT1, POU6F1, PPFIBP1, PPHLN1, PPIA, PPIL2, PPM1A, PPM1K, PPP1R12B, PPP1R3E, PPP2R2D, PPP2R3B, PPP6R1, PPP6R2, PPRC1, PRCP, PRDM8, PRKAA1, PRKAR2A, PRKCA, PRKCG, PRKCSH, PRKD3, PRMT1, PRODH, PRR36, PRRC2A, PRRG3, PSD, PSEN2, PSIP1, PSMA5, PSMB7, PSMD1, PSMD11, PSMD12, PSMD8, PSPH, PSPN, PTCD1, PTEN, PTGDS, PTGES3L-AARSD1, PTGIS, PTGR1, PTGR2, PTK2, PTPDC1, PTPN2, PTPRA, PTPRN2, PTPRO, PTTG1IP, PUS1, PYCR1, QTRT1, R3HDM2, RAB11FIP3, RAB11FIP4, RAB14, RAB2B, RAB3GAP1, RAB4B, RAB5A, RAB6A, RAB6B, RABGEF1, RABL2A, RABL6, RAD1, RAD54L2, RADIL, RALYL, RANBP2, RAP1GAP, RAPGEF6, RAPGEFL1, RASA4, RASA4B, RASD1, RASGRP2, RBAK, RBBP4, RBBP9, RBFOX1, RBFOX2, RBM19, RBM39, RBM4, RBM6, RCBTB2, RCCD1, REEP2, RELT, REPS1, RER1, RERG, RETREG3, RFC2, RGP1, RGS11, RGS4, RHEBL1, RHOJ, RHOT2, RIC8B, RINL, RMND5A, RMND5B, RNASEH1, RNF103, RNF130, RNF149, RNF208, RNF217, RNF24, RNPEP, ROBO3, RPL14, RPL24, RPL37, RPL37A, RPP14, RPP38, RPS13, RPS2, RPS20, RPS21, RPS23, RPS3A, RPS8, RPUSD1, RRAGB, RRP36, RRP7A, RSL1D1, RTN4RL1, RUNX1T1, RUSC2, SAFB2, SAMD8, SAMHD1, SAR1A, SAV1, SC5D, SCAF4, SCAP, SCNN1D, SDF4, SDHAF4, SEC14L2, SEC16A, SEC31B, SELENOO, SEMA4F, SENP2, SERBP1, SERF1B, SERP1, SF3B3, SFXN1, SGK1, SGK2, SGSH, SGSM2, SH3BP5L, SH3PXD2A, SHANK2, SHANK3, SHC1, SHC2, SHE, SHISA9, SHISAL1, SHROOM1, SHROOM2, SIDT2, SIGLEC10, SIK1, SIK2, SIRT2, SKAP2, SLC11A1, SLC12A2, SLC17A5, SLC20A2, SLC25A10, SLC25A16, SLC25A29, SLC25A3, SLC25A32, SLC25A33, SLC25A4, SLC25A45, SLC26A11, SLC27A1, SLC29A1, SLC2A6, SLC2A8, SLC30A9, SLC35B3, SLC35B4, SLC35D4, SLC35E2B, SLC35E3, SLC35H1, SLC39A10, SLC39A4, SLC43A1, SLC43A2, SLC4A10, SLC5A11, SLC60A1, SLC6A7, SLC75A1, SLC9A6, SLIT1, SLX4, SMAD4, SMAD9, SMARCA4, SMIM43, SMIM7, SMPD4, SMYD4, SNAP23, SNRNP48, SNRNP70, SNRPD3, SNRPN, SNX1, SNX21, SNX22, SNX3, SNX4, SOAT1, SOWAHB, SOX4, SP2, SPAG9, SPDYE3, SPECC1L, SPEN, SPG7, SPPL3, SPRED2, SPSB3, SPTB, SPTBN4, SRC, SRGAP3, SRP54, SRPK2, SRRM2, SRRM4, SSBP4, SSH3, SSR1, SSR3, STAMBP, STEEP1, STK11, STK35, STMN2, STMN4, STPG1, STRIP2, STX16, STXBP1, STXBP5L, STYXL1, SUGT1, SULF2, SULT1A1, SUPT5H, SV2B, SVIL, SYN2, SYNC, SYNPO2, SYT12, SYT15, SYT3, SYT7, SYVN1, TACC1, TADA2B, TAF1, TAF13, TAF1D, TAF6, TAF8, TAFA2, TAFAZZIN, TANGO6, TATDN3, TBC1D2B, TCAF1, TCAP, TCF20, TCF25, TCF3, TCOF1, TCP11L1, TCTA, TDG, TDRD7, TENT2, TENT4A, TEPSIN, TEX261, TFDP2, TFG, TFRC, TGM2, THNSL2, THRB, TIMM29, TIMM44, TIMM50, TIPE1, TIPRL, TLE1, TLE4, TLK2, TM9SF4, TMED4, TMEM108, TMEM132A, TMEM134, TMEM163, TMEM165, TMEM168, TMEM175, TMEM181, TMEM245, TMEM25, TMEM268, TMEM278, TMEM63C, TMEM67, TMEM80, TMEM97, TMPO, TMT1A, TMTC2, TNFRSF25, TNK2, TNKS2, TNRC18, TNRC6B, TOMM40, TOR1B, TPD52, TRA2B, TRAPPC10, TRAPPC11, TRAPPC12, TRAPPC3, TRIM46, TRIM56, TRIM69, TRIM9, TRMT2A, TRO, TSEN2, TSLIG3C, TSPAN13, TSSC4, TTC19, TTC38, TTC9C, TTLL3, TUB, TUBA1C, TULP3, TUT1, TUT4, TWF1, TXNDC15, UAP1, UBAP1L, UBE2D3, UBE2H, UBE2L5, UBE2V2, UBFD1, UBL5, UBP1, UBXN10, UBXN11, UCHL1, UCK2, UFD1, UGGT2, UGT8, ULK1, UNC13A, UNC13B, UPF3A, UPP1, URB1, URI1, USP2, USP33, VAPA, VEZF1, VHL, VIM, VMO1, VMP1, VPS13D, VPS36, VPS39, VPS41, VPS4A, VPS53, VWA5B2, WASF2, WASF3, WASHC1, WASHC2A, WDFY3, WDR37, WDR5, WDR82, WIPF1, WIPF3, WNK2, WNT5B, XIAP, XPNPEP1, XPNPEP3, XPOT, XRCC5, YBX3, YIPF4, YJU2B, YY1, ZBTB4, ZBTB42, ZBTB45, ZBTB46, ZBTB47, ZC3H8, ZDHHC11, ZDHHC11B, ZDHHC18, ZDHHC24, ZDHHC4, ZDHHC8, ZER1, ZFAND3, ZFP30, ZFP41, ZFTRAF1, ZFYVE1, ZGLP1, ZMAT3, ZNF160, ZNF181, ZNF207, ZNF213, ZNF248, ZNF264, ZNF320, ZNF324B, ZNF326, ZNF346, ZNF383, ZNF418, ZNF423, ZNF43, ZNF44, ZNF461, ZNF517, ZNF528, ZNF581, ZNF587, ZNF598, ZNF609, ZNF611, ZNF629, ZNF688, ZNF692, ZNF704, ZNF707, ZNF718, ZNF737, ZNF746, ZNF764, ZNF776, ZNF782, ZNF787, ZNF814, ZNF83, ZNF839, ZNF853, ZNF875, ZNG1B, ZNG1E, ZNHIT2, ZSCAN30, ZYG11B
